Paper: PMC6549511
Gene lists read by software from the paper's tables and supplementary files (Rummagene). Names were converted to human gene symbols, whatever the organism studied; row order is not kept.

Column: v1.xml-Table_1-Human_Gene
Genes (43): SRRT, GNAQ, NAA20, CHGB, HNRNPC, TNPO1, TOP1, PIAS1, PGM1, XPO1, DNAJA1, ATXN2, DBR1, RBM10, BMP2, SIRT1, MRPL33, POLD3, NUCLEOLIN, DAZAP1, IPO5, UBR5, TARDBP, NUP50, CDC6, PELO, UQCRC2, SAMD4A, MMP9, CCNB1, SOD1, FBXW7, NUP107, PPP1R3C, NOB1, CCT4, KPNB1, IMPA1, SLC17A5, SCARB1, PDE6D, RAN, COA4
